Source: Rummagene, which extracts columns of genes from supplementary tables. Genes are given as human symbols even where the study used another organism, and not in the table's order.

Genes (36): VCL, CAP1, HSPA5, PFN1, KLKB1, ILK, F5, SOD2, STOM, TLN1, HSPA8, MSN, YWHAE, ITGB3, HRG, ITGA2B, FERMT3, MMRN1, ITGA6, GAPDH, SUCLG1, C1R, MYH9, TMSB4X, TTR, FLNA, CAVIN2, YWHAZ, C1S, TPM4, PPIB, KNG1, SERPINC1, F11, MYL9, PDIA3
Column: 41698_2025_1109_MOESM1_ESM.pdf-2-Protein

Genes (43): CD9, PKM, APOA4, AHSG, ITIH1, SRC, ATP5F1B, PGK1, FGB, SUZ12, RSU1, CFH, IDH2, WDR1, C4B, PON1, CALR, GPLD1, RAB27B, PTPRJ, HBD, SERPING1, CLTC, ANPEP, GSR, RALB, C4BPA, CD47, FGA, ATP2A3, P4HB, HSPE1, ATP5F1A, PECAM1, SELL, TAGLN2, VDAC3, PPBP, SH3BGRL3, ACTN1, FCN3, ENO1, HSP90B1
Column: 41698_2025_1109_MOESM1_ESM.pdf-2-VTN

Genes (248): TF, SAA2, APOL1, VASP, MYH9, ANXA11, ORM1, CLIC1, ITIH2, CFH, JCHAIN, AMBP, COLEC10, ITIH1, CCT4, GNG11, MMRN1, RAB6B, ALMS1, LAMA2, ANO6, HSP90AB1, THBS1, RAB27B, FGG, LYRM7, ZYX, PECAM1, HPX, FN1, YWHAE, RSU1, PDIA3, P4HB, APOA5, ACTN1, LDHA, F11, LGALS3BP, HSPD1, BIN2, FCGBP, WDR1, ARPC1B, SERPING1, SERPINB6, SNCA, TTR, KLKB1, SVEP1, LRP1, NID1, C5, PARVB, HSP90B1, CD5L, COL1A1, TNXB, H4C1, APOC1, TNC, PPIA, APOD, APOA1, YWHAZ, YWHAB, APOM, LBP, C3, ITIH3, ADIPOQ, C4BPA, MSN, VDAC3, ARHGDIB, PPBP, GSTP1, PROS1, APCS, BCHE, EHD1, LDHB, RAB7A, C9, CCL5, ORM2, CAMP, HSP90AA1, ATP5F1A, PCYOX1, HPR, SELL, SERPINA3, DCD, GPI, PRG4, C1S, BPIFB1, HRG, S100A6, HMCN1, HSPA8, S100A9, HBB, SERPINB3, ITGB1, IDH2, APOC2, ILK, TFRC, SAA4, PF4, RAB1A, AHSG, YWHAH, COL6A3, YWHAG, TUBB, FLNA, ANPEP, GSN, CA2, CORO1A, SERPINC1, CD9, CALML5, KRT1, CFB, A2M, ITIH4, F13B, F8, CALR, TPM4, TUBB1, APOA4, MUC5B, MASP1, C6, PFN1, PKM, C1R, ARPC2, KNG1, STOM, COTL1, TAGLN2, TPM3, RASA3, PTPRJ, FGA, C4A, ENO1, NCKAP1, FERMT3, GNAQ, SUZ12, FGB, GPLD1, GNG5, APOH, PLA2G7, GAPDH, SERPINA1, TPI1, HSPE1, C1QB, TKT, CP, TLN1, F11R, APOC4, ITGA6, GSTO1, MACF1, EHD3, FCN3, PLEK, C4B, STXBP2, TTN, ALDOA, F13A1, APOC3, CPN2, ACTR2, C1QA, PGK1, SERPINB4, MYLK, ARPC5, SUCLG1, CTTN, SRC, CAVIN2, TMSB4X, APOA2, ITGB3, HBD, F5, B2M, HP, FKBP1A, APOE, COLEC11, RPL9, SOD2, APOB, ARPC3, PZP, VWF, ATP2A3, CAP1, SERPINB1, CLTC, PFKP, AGT, NAP1L1, PIGR, VTN, HBA1, MYL9, PPIB, GC, ITGA2B, SDCBP, CD47, S100A8, ITGA2, HSPA5, VCL, CD36, ABI3BP, MBL2, LPA, C1QC, FABP5, VCP, SERPIND1, GSR, RALB, MAPRE2, SKAP2, LYN, ATP5F1B, CLU, PON1, SH3BGRL3
Column: 41698_2025_1109_MOESM3_ESM.xlsx-Sheet1-Unnamed_0

Paper: PMC12534435
